Source: Rummagene, which extracts columns of genes from supplementary tables. Genes are given as human symbols even where the study used another organism, and not in the table's order.

Genes (6): BAX, DMP1, DSPP, GAPDH, SPP1, TPT1
Column: polymers-14-03341.nxml--Gene
Caption: and the specific primers were designed according to the cDNA sequences from GenBank (see **Table 2**)  The oligonucleotide primer sequences of qRT-PCR analysis *BAXTPT1Caspase-3BCL-2DSPPDMP-1ALPBMP-2OPNGAPDH

Paper: PMC9412370
